Gene lists read by software from the paper's tables and supplementary files (Rummagene). Names were converted to human gene symbols, whatever the organism studied; row order is not kept.

Genes (108): BATF TRIM28 FOSL2 SUZ12 HSF1 STAT1 SMARCC2 ZNF274 SIRT6 NR1H3 USF1 NFYB GATA3 MYC PRDM1 TAF7 ATF3 E2F1 BHLHE40 FOXA1 NRF1 TF E2F4 TFAP2A NR4A1 EGR1 SREBF1 ZBTB33 MEF2C BDP1 TCF12 TAL1 CTCF KAT2A SIN3A TCF4 MAFF POLR3A SMARCC1 BRF2 ZNF263 NFE2 GTF2F1 E2F6 MAFK RFX5 SMARCA4 SP2 FOSL1 EP300 SMARCB1 NFKB1 ESR1 FOS JUNB USF2 SETDB1 RAD21 TFAP2C NFYA STAT3 TBP ZEB1 RXRA HDAC8 MAX BRCA1 JUN JUND BRF1 REST NR2C2 ZZZ3 TAF1 PAX5 HNF4G BCLAF1 SRF NR3C1 ESRRA IRF1 GTF2B SMC3 BCL3 CTBP2 HDAC2 SP1 HMGN3 YY1 ZBTB7A IRF3 MXI1 PBX3 SIX5 XRCC4 STAT2 CEBPB WRNIP1 CHD2 SREBF2 ELK4 GATA2 GABPA CCNT2 ZNF143 THAP1 MEF2A ELF1
Column: srep37140-s2.xls-HRG_Activation-ATF3
Caption: Supplementary Data 1

Genes (107): REST ZBTB33 SRF CEBPB ZNF143 NR3C1 BATF ZZZ3 SMARCC2 CCNT2 FOXA1 SIN3A POLR3A HDAC2 KAT2A TCF4 SREBF2 ZBTB7A WRNIP1 PBX3 XRCC4 SREBF1 TCF12 HDAC8 RFX5 SUZ12 IRF1 CHD2 SMARCB1 TFAP2C GATA3 EGR1 JUNB SETDB1 RAD21 NRF1 CTBP2 GABPA E2F6 USF2 TAF1 SMARCA4 STAT3 PRDM1 ATF3 TAF7 MAFK USF1 NFE2 SP1 E2F1 BRCA1 FOSL2 MEF2C HNF4G TAL1 ZEB1 YY1 JUND GATA2 ZNF263 TFAP2A ESR1 ELK4 MXI1 NFKB1 ELF1 BRF1 MEF2A CTCF STAT2 FOSL1 GTF2F1 ESRRA THAP1 MAX GTF2B NR4A1 SMC3 NFYB IRF3 MYC HSF1 NR2C2 BDP1 SIX5 RXRA SMARCC1 ZNF274 E2F4 NR1H3 BCL3 BHLHE40 TRIM28 TBP NFYA FOS BCLAF1 HMGN3 SIRT6 BRF2 SP2 MAFF EP300 STAT1 JUN PAX5
Column: srep37140-s2.xls-HGR_Inhibition-TF; srep37140-s2.xls-EGF_Activation-TF; srep37140-s2.xls-EGF_Inhibition-TF
Caption: Supplementary Data 1

Paper: PMC5120305
